Paper: PMC6158626
Gene lists read by software from the paper's tables and supplementary files (Rummagene). Names were converted to human gene symbols, whatever the organism studied; row order is not kept.

Column: fphys-09-01310.nxml--Dysregulated_genes_under_diabetic_conditions
Caption: to produce mature mRNA and regulate mRNA localization, stability and translation (Gerstberger et al., **2**)  RNA binding proteins associated with endothelial dysfunctions under diabetic conditionsHuRTTPSRSF1SRSF6QKI
Genes (5): CASP1 FN1 ICAM1 IL3 VEGFA
